Paper: PMC13574886
Source: Rummagene, which extracts columns of genes from supplementary tables. Genes are given as human symbols even where the study used another organism, and not in the table's order.

Column: 10238_2026_2245_MOESM1_ESM.xlsx-Sheet1-A2M
Genes (280): ACOX2, ACTN2, ADAM9, ADRA2B, AKAP10, ANG, ANXA1, ANXA5, APOA1, APOA4, APOBEC3F, APOBEC3G, APOC1, APOC2, APOC3, ARF4, ATOX1, BMP1, BRPF3, C1QA, C1QC, C1R, C1S, C2, C3, C4BPB, C8A, C8B, C8G, C9, CA2, CALM1, CALM3, CAPN2, CAPN5, CASP1, CASP10, CASP3, CASP4, CASP5, CASP7, CASP9, CBLB, CCL5, CD36, CD40LG, CD46, CD55, CD59, CD9, CDA, CDH13, CDK5R1, CEBPB, CFB, CFD, CFH, CFI, CLU, COL4A2, COMP, CP, CPB2, CPM, CPN1, CPQ, CR1, CR2, CRIP2, CSRP1, CTSB, CTSC, CTSD, CTSE, CTSH, CTSK, CTSL, CTSO, CTSS, CTSV, CXCL1, DCT, DGKG, DGKH, DOCK10, DOCK4, DOCK9, DPP4, DUSP14, DUSP5, DUSP6, DYRK2, EHD1, ERAP2, F10, F11, F12, F13B, F2, F2RL2, F3, F5, F7, F8, F9, FBN1, FCER1G, FCN1, FDX1, FGA, FGG, FN1, FURIN, FYN, GATA3, GCA, GDA, GMFB, GNAI2, GNAI3, GNB2, GNB4, GNG12, GNG2, GNGT2, GP1BA, GP9, GPD2, GRB2, GSN, GZMA, GZMB, GZMK, HMGCS2, HNF4A, HPCAL4, HPN, HRG, HSPA1A, HSPA5, HTRA1, IL6, IRF1, IRF2, IRF7, ISCU, ITGA2, ITGAM, ITGB3, ITIH1, JAK2, KCNIP2, KCNIP3, KIF2A, KLF7, KLK1, KLK8, KLKB1, KYNU, L3MBTL4, LAMP2, LAP3, LCK, LCP2, LEFTY2, LGALS3, LGMN, LIPA, LRP1, LTA4H, LTF, LYN, MAFF, MASP2, MBL2, ME1, MEP1A, MMP1, MMP10, MMP11, MMP12, MMP13, MMP14, MMP15, MMP2, MMP3, MMP7, MMP8, MMP9, MSRB1, MSRB2, MST1, MT3, NOTCH4, OLR1, P2RY1, PCLO, PCSK9, PDGFB, PDP1, PECAM1, PEF1, PF4, PFN1, PHEX, PIK3CA, PIK3CG, PIK3R5, PIM1, PLA2G4A, PLA2G7, PLAT, PLAU, PLAUR, PLEK, PLG, PLSCR1, PPP2CB, PPP4C, PRCP, PRDM4, PREP, PRKCD, PROC, PROS1, PROZ, PRSS23, PRSS3, PRSS36, PSEN1, PSMB9, RABIF, RAC1, RAF1, RAPGEF3, RASGRP1, RBSN, RCE1, RGN, RHOG, RNF4, S100A1, S100A12, S100A13, S100A9, SCG3, SERPINA1, SERPINB2, SERPINC1, SERPINE1, SERPING1, SH2B2, SH2B3, SIRT2, SIRT6, SPARC, SPOCK2, SRC, STX4, TF, TFPI2, THBD, THBS1, TIMP1, TIMP2, TIMP3, TMPRSS6, TNFAIP3, USP11, USP14, USP15, USP16, USP8, VCPIP1, VWF, WAS, WDR1, XPNPEP1, ZEB1, ZFPM2
